Paper: PMC3733676
Gene lists read by software from the paper's tables and supplementary files (Rummagene). Names were converted to human gene symbols, whatever the organism studied; row order is not kept.

Column: ehp.1205925.s002.xlsx-Table_S5-Unnamed_13
Caption: Click here for additional data file
Genes (68): ST8SIA6, PHF21B, LRP12, ZIC4, HOXC10, CASP7, FEZF1, RIPK4, PHETA2, GRID2, IRX6, C18orf32, LMX1A, CBLN1, ZNF593, DEK, TRIM31, PDE11A, CDH13, MTRFR, FGF14, STAC3, PRXL2C, ZFR2, ENTPD6, OGFR, PRKCE, DNAJC9, ARSI, SIRAL2, VPS72, ANKH, SIM1, AMDHD2, PRDM14, TMEM94, CDK18, BAIAP3, DPH6, SLC25A35, PIWIL1, TNFRSF4, EGR1, GRHL2, PLEKHG4, H2AC6, STEAP3, CCDC88C, THAP9, RBFOX3, OSBP, RUNX2, VSIG10L, PCP2, KATNB1, BATF, CREB3L2, YBEY, HMGN2, GNAS, MKX, FHIT, NLGN1, C1QL3, ERCC1, DEPDC1B, TNFRSF10B, HS3ST2

Column: ehp.1205925.s002.xlsx-Table_S6-Unnamed_16; ehp.1205925.s002.xlsx-Table_S7-Unnamed_16; ehp.1205925.s002.xlsx-Table_S8-Unnamed_16; ehp.1205925.s002.xlsx-Table_S9-Unnamed_16
Caption: Click here for additional data file
Genes (23): ZFP2, TRIM27, SLC25A18, ACSBG1, PPARGC1A, CSNK1G1, BNC2, YBEY, ESR1, CADPS, CCDC73, SPG7, RIC8A, MKX, PRDM16, SLC12A6, SSMEM1, LMX1A, CREB5, CBFA2T3, PDE6B, AGAP1, RIN2
